Paper: PMC5551117
Gene lists read by software from the paper's tables and supplementary files (Rummagene). Names were converted to human gene symbols, whatever the organism studied; row order is not kept.

Column: ijerph-14-00679.nxml--Genes
Caption: As shown in **Table 2**  The summary performance of diagnostic estimatesCDH1SOX17CDO1ZFP42TAC1H-cadherinFHITPCDH20Dab2Dcr2SULF2KiflaDal-1Jph3RASSF2TCF2lCXCLMAGEHOXARARβFAM19A4PHACTR3DAPK3OST2PRDM14GATAMGMTPAX5CYGBAPCp16RASSF1ASummary
Genes (18): APC, CDH1, CDO1, CYGB, DAPK1, FHIT, MGMT, PAX5, PCDH20, PHACTR3, PRDM14, RASSF1, RASSF2, SOX17, SULF2, TAC1, TAFA4, ZFP42
